Source: Rummagene, which extracts columns of genes from supplementary tables. Genes are given as human symbols even where the study used another organism, and not in the table's order.

Genes (11): RPL35 HBA2 TUBB1 HBA1 IFIT1 GZMH CLU HBB UBB IFI6 MX1
Column: mmc8.pdf-34-PPBP; mmc1.pdf-21-PPBP
Caption: Document S2. Article plus supplemental information

Genes (395): SRF PLSCR1 BCL2A1 CDC40 SERPINB1 JPT1 BHLHE40 DHX16 IL1RN RPL8 TNIP1 IGF2R TAP1 CARD19 SEPTIN7 PRKRIP1 PABPC1 IER3 BID ACTR3 MAPK1 CCDC90B UBE2R2 GMFG CIRBP HBB SMCHD1 SCAMP2 CCL3 YWHAE CDKN1A NT5C3A DUSP2 CD55 SPTLC2 CXCL8 TMEM165 PPP1R15A TM6SF1 HBA1 TSPO GCA DUSP6 MYADM RPS20 YWHAB JUNB EXOSC1 MRC1 ZFP36L2 ZNF706 VPS35 FFAR2 ATF6 MYO1F MKNK2 LAMTOR5 FCER1G ADM APOC1 RETREG1 IL1RAP PDLIM7 IGSF6 GPR65 TPR JMJD1C TUBA1A ALOX5AP FOS FPR1 GOSR1 PYROXD1 PSMB7 WAS RACK1 MFSD1 OSTF1 PDE4B FTH1 ANKRD12 PKNOX1 CSTA DYNLRB1 ATP5IF1 RPL15 QKI NRBF2 TGOLN2 ATP2B1 SKIL PHACTR1 MEFV NAMPT NACA CD74 ZFP36L1 SOCS3 SOD2 PPP1R12A PELI1 LRP10 RAB11A GBP1 CCL3L3 RPL31 C5AR1 S100A6 MXD1 FNDC3B HCAR2 TLN1 NUDT21 SELL MAP3K13 KLF6 DOCK4 DUSP1 NUDT16L1 IVNS1ABP FCHO2 ACSL4 PPIF IL1B TRA2A RPL14 ANP32A MS4A6A ZEB2 LY96 PTP4A2 ADGRE2 RPS13 NGLY1 CREM RGS18 LCP1 LYST SMARCC2 FNIP1 CTSD KRAS LRRK2 VAMP3 SRPK1 OAZ2 TNFSF10 S100A9 CHMP4A ARPC3 ICAM3 RPS27 DUT RPL29 MSRB1 AFTPH ERGIC1 STX7 USP32 TPT1 RPL26 CSK EEF1D MRPL54 RPS15A RTF2 SELENOK SRGN VAMP1 DDX3Y RPL19 TNFAIP6 SRPK2 APOL6 CEP68 TOPORS ATP5ME IFITM1 KIAA0232 ZYX PSAP PROK2 SUB1 ANKRD22 PTPRC RPL34 TMEM123 TXNDC9 SVBP ABL2 LMNB1 HERC5 TCOF1 BTG2 PSMD12 RPL30 COX6C AQP9 CFL1 IL1R2 FOSB MEGF9 CEBPD SORL1 ANAPC11 XPC NAB1 CXCR2 REL RGS2 BASP1 RPS8 GAPDH SERPINB9 H3-3A MKRN1 TKT GSTO1 CCL4L2 ACSL1 BTF3 RPL28 EPC1 NCF4 SKAP2 FXR1 MIDN CD52 HIF1A RPL11 CHCHD10 RESF1 PRRC2C ARFIP1 ETF1 PDAP1 DGAT2 COXFA4L3 DUSP28 ANXA3 BTK LITAF ATP5F1E RIPK2 GPSM3 HRH2 PET100 MAFF ASAP1 TNFAIP2 HBA2 JAK3 RPL37A PI3 H4C3 NDUFB1 FYB1 MPP7 EVI2A PLEK IFITM2 DCP2 UQCR10 PTEN EIF1AY RPL5 SLC40A1 LCP2 CDC42SE1 SMNDC1 TPM4 S100P MLLT10 ROMO1 CNN2 COX8A RPS3A SNX10 SMARCC1 S100A10 MYL12B SYNE2 KPNB1 EIF1 CREBRF TALDO1 RPLP1 BPTF TZMP1 CCL4 RPL10A CXCL16 AKIRIN1 TNFRSF10C NFKBIA CD58 PIK3AP1 RFC1 PHF3 LRG1 IFIT1 FCGR3B CMTM2 EVI2B PIK3C2A ITM2B DNAJC3 ARHGDIB EEF1A1 SYF2 TPST2 SNRPG GNAI3 RAB18 SLC25A37 PML RALY SAMSN1 ARHGDIA JAML MT-ND2 GLUL HLA-A S100A4 SMAP2 S100A12 MNDA COX4I1 RPS3 NKAP CCL5 TNIP2 B2M RBBP7 CD53 KIF1B TNFAIP3 HAPSTR1 TLR2 MT-CO3 MSL1 CD44 HSD17B11 RILPL2 SYTL3 PNISR CAPN7 HLA-DRA GPBP1L1 CD69 C17orf75 MTPN H3-3B RP2 FCGR3A NEMF RASSF2 SENP7 ELOC BATF VAMP8 EIF3H UBE2D3 NBN GADD45B EEF1B2 CALM1 ANP32E CD14 MARCKS BST1 EHD1 EMB ICAM1 HMGN2 MICOS10 NARF ATF4 FMNL1 G0S2 CSF3R MME IPMK S100A8 DDX6 CRLF3 BNIP3L PLEC RPS18 RPL13A USP9X SRSF4 VNN2 PFKFB3 SP1
Column: mmc6.xlsx-Cluster_markers-Gene
Caption: Table S5. Differentially expressed gene analysis for single-cell RNA sequencing (seqWell)-identified neutrophil states in the bronchoalveolar lavage fluid of control and COPD patients

Genes (160): CCR1 RPS4X CAST RGS19 SDCBP CYTH1 RPLP1 RPL19 FAU UBXN4 TMEM123 RAB2A PELI1 PLXNC1 PSME2 MT-ATP6 RPS13 RPL13 RPL27 OLR1 NFKBIZ RPL38 EEF1D VAPA RPS3 COMMD6 CLEC2B RPS8 FKBP1A SLK RPLP0 LIMS1 RPL35A TAF7 PPP3CA SELENOT CDC42SE1 SF3B6 KMT2C RIT1 LAMP1 RASSF2 TLR2 ETS2 SEC14L1 COX5B RPS29 SH3BGRL3 HSP90AB1 TLR1 IL13RA1 MGAM RGL4 VMP1 CCL5 ROMO1 NCF2 RPL26 OSBPL2 FNDC3B UQCR10 RALB PSMA4 COX7B MT-ND2 RPS24 ARHGAP25 S100A10 CD52 CLIC1 PABPC1 MIER1 IFI16 NIN TLR4 BZW1 RPL37A RPL18 RPL15 SERF2 NIBAN1 RPS15A HLA-DRB1 RPL8 RPS12 ATP5MG ACTG1 AQP9 C1QB ARLN LILRB3 PTPN2 NUP214 RPS20 VAMP8 EEF2 HSPA8 SRPK1 ANXA2 TMSB10 ANXA1 RASSF3 RPL37 TNFRSF1B C11orf58 SAMD9 RPS14 RPL31 STEAP4 TMOD3 PNRC1 RPL5 RPL23 ARHGAP26 KRAS UBA52 RPS25 RPL41 RPS15 CD82 CST3 RPS18 RPL10A SMCHD1 YWHAE REL NPM1 ELOB ALDH2 OGFRL1 RACK1 TMA7 NUCLEOLIN MT-ND5 RPL30 IL17RA PICALM RPL35 RPS6 RPL18A ZNF292 SUPT4H1 MBP DDX3X ARPC3 ARID4B BTF3 FCGR3B UBB ZC3H13 APOC1 RPL11 PTMA BSG RPS11 IFI27 RPL32 FABP4 ACSL1 HMGN2
Column: mmc6.xlsx-ControlvsCOPD_all_cells-Gene
Caption: Table S5. Differentially expressed gene analysis for single-cell RNA sequencing (seqWell)-identified neutrophil states in the bronchoalveolar lavage fluid of control and COPD patients

Genes (788): MT-ND2 LDHA ATP5MG C9orf78 FAAP20 NOL7 FADS2 SCRN2 CRYZL1 C1orf162 ANXA7 YWHAE ANAPC11 MRPL22 SP1 PHF14 SEMA4D BAZ2A BAG5 ID2 BDH1 CLIC1 RPS24 COPS5 TCHP DCTN6 SH3BGRL3 IFI30 SSH2 SUCLG2 KAT5 HLA-DRB5 RPS4X PHKB CD63 DRAM1 CCL4 CDC42SE1 GNG12 RAB6A CEP44 ARPC5L XPO7 PSMA3 HAVCR2 MRPL13 HNRNPU SLC16A3 DBI RPL10A CAPN2 PSMD7 ANKRD40 JPT1 SERPINB1 EXOSC8 KRI1 ZNF675 PTPN7 SMARCB1 COPS8 MS4A7 PTPRC COTL1 GZMA TOM1 RGS2 MRPL1 CDC42EP3 PLEC SPPL2A NUP214 RPL11 DHX34 UPF2 POLR2L AHCYL1 PHF20L1 RAB29 NIPBL UBB ZEB1 CKLF RPS17 ACTG1 PSME1 SUCLG1 UBE2R2 DPH7 LY6E GYG1 PTPN2 FPR1 DYRK4 TNFRSF9 PDCD10 IL32 DNPEP TMPO MEGF9 ARID4B TMEM208 GTF3A CTSL NDUFB4 RTN4 SNRPF CEP63 LEPROTL1 SLAMF1 LAPTM5 MBD2 BLOC1S2 TRAM1 C6orf62 MRPL36 SEC31A DDX21 POLR1D UFM1 ADGRG3 CHMP6 TLR1 NME1 PGAP6 CALCOCO2 MRPS16 BTF3 ARHGEF3 ZNF346 TLR4 MED4 COX14 ARF1 MT-ND5 RAB31 PICALM ARPC2 GZMM RBMX NDUFA12 PSMA4 NAA38 RBCK1 TRAK1 CDC123 FKBP1A MESD VAPA RPL12 NAP1L1 SH3BP5 SH3YL1 IFNGR1 PHF1 MACROH2A1 SAMD9 ZFP36L1 PDE4B NGLY1 UBE2D3 DYNLL1 MRPS2 HMGB1 RPL14 RPL26 PARP14 ARHGAP25 ATP6AP2 ZNF277 PSMB4 BMI1 SET RPS25 CUL2 PELI1 KMT2C DIMT1 SYNCRIP SOAT1 NKTR NUCLEOLIN PRKCSH LSM14A EXOSC1 DYNLT1 TPM3 AIP TYROBP FCRL1 TAX1BP1 RAB5C CD3D CELF2 CHD2 ZNF480 HSPA5 SMARCC1 METAP2 RPLP1 GADD45GIP1 RPIA TRA2A SDCBP ETS2 NUMA1 LAMP2 THADA TAPBP CDC42BPB CXCR6 TSPAN3 RAB8A PPCDC ZFAND2B FABP4 DARS1 UBXN1 BET1L BAZ1A LRPPRC ERGIC3 CD2 KDM3B ATP5MJ TMEM45B EEF1B2 USP16 RPL5 TMEM68 NUDT17 UBE3A RPL32 VTA1 PRR5L MRPS21 ETFB CNBP SRI FCGR3B BUB3 EIF1B SMDT1 EIF5B MAP4K1 RPL24 BZW1 PEX11B PIN1 ABI1 SIT1 PSMC5 PYURF ARHGAP15 RPLP0 KCNJ2 VAMP1 PNISR FIBP RPF1 CFLAR FOXN2 RPS8 CD74 ZNF174 COX7C TRIP12 ENO1 GBP5 EFCAB14 TMEM230 SRSF4 TCOF1 RRM2B APMAP MCL1 SERF2 HCLS1 NMT1 ZRANB2 OCIAD2 PROK2 RELL2 SLC35E1 ZC3H12A DDX60L IFI16 RAB10 TCP11L2 MSR1 ALKBH5 SELENOT UBE2J2 GRHL1 YME1L1 NRBF2 COMMD6 SELL SNAPC3 RPL37A SEPTIN11 PABPC1 DUSP28 EIF5 CLEC2B NUCB2 CRISPLD2 RPL27A SERP1 FEM1C VNN2 IFNG PTPN11 STIM1 TNFRSF18 ANAPC13 RPL39 UBE2D4 SGK1 C1QC MT-CO2 QPCT SECISBP2 MDH1 SLC30A7 SNAP23 NEDD9 ATP5PF CHMP3 TNFSF13B S100A10 ANXA1 DYNC1H1 HLA-DRB1 RBBP7 SQSTM1 PCBP2 COX8A CELF1 HP1BP3 USP10 ATR ADAM17 ABCF1 DCP2 SLC29A3 CLEC4E FBXW7 IL13RA1 MICOS10 SNX17 C17orf75 MME ARHGAP9 CSTF2T RPL23A CD69 SLCO3A1 MSN IFRD1 LAMP1 CD9 HBB CEP68 IKBKB TMEM165 LILRB3 TNFRSF10C HIF1A FBXL5 PSME2 XRN1 SEC14L1 APOBEC3H RPL27 RABEP1 VAMP3 ZNF292 CASC3 RPS21 PSMC3 OSTM1 NACA ITPRIP UBE4B HSP90AB1 THEMIS2 ATP6V1F RPS6 IRF1 EIF3K COXFA4L3 RPL29 LSP1 PYROXD1 NDUFB2 TAP2 COX6C PDCD5 SUMO2 SF3B2 CSF3R HSPB1 CD302 ABHD5 GRN UBR2 RHOG SUPT4H1 ARHGDIB SLC35B4 BACH1 ZNF888 PRPSAP2 EIF4E3 GTF2H5 PTMA TMCC1 TMSB10 COPS9 CYBA ARIH2 ELOB MRPS18C ADH5 PNPT1 BECN1 SRA1 SCAF4 SRP9 COA3 COPA ATXN7 TMX1 FBXO31 CNTRL STAT3 MRPL47 BST2 NUDT16L1 MIGA2 TMEM185A TAF13 RPL19 SHARPIN SUZ12 STMP1 RBM18 RPS14 FBXW4 GNL2 ZFAND5 ALDH2 CD3G H3-3B HNRNPK PHETA2 RETN COX5B ROMO1 SRSF9 PNRC1 PRMT2 SYTL3 TLE5 PCNP OXNAD1 IQGAP1 EIF4G3 ATP6V1E1 EVL MDFIC GCA CHST15 UBE2L3 SKAP2 LIMK2 PTPN1 HADHA CD52 RPL31 WAS NSMCE2 CISH PBXIP1 NKAP MRPL16 IPMK KCNJ15 RPL18A EML4 CIMAP1B PXK RPS20 SPART PIK3C2A CAMLG UROS TMEM154 PARK7 SKIC3 NUDT21 SNRPE ATF7IP2 DHX16 CYTH1 MARCO DDX3X CASP4 CCSER2 PKNOX1 RP2 DNAJA1 VPS45 SON MRC1 IFI27L2 CRYL1 DDOST ATP6V1B2 BRK1 GEMIN2 MAP7D1 TNFSF14 AZIN1 SELENOF PAM16 NAMPT BNIP2 BRD4 RPS13 CNOT4 RAD23A JMJD1C RHOH PIM3 EEF2 CBR4 RPLP2 ARHGDIA MT-CO1 TIMM8B MRPL57 ATE1 CCL3 ANXA11 NFKBIZ PSMB7 MBP SDF4 DCAF6 RPS5 GABARAPL2 GLOD4 OGFRL1 MBD1 TAOK3 RPL37 PSMD14 TMEM109 CMSS1 PSME3IP1 SOD1 LRG1 TSPYL2 RRP1B HAPSTR1 NFX1 RPS15 LYZ NDUFA13 TOMM7 OLR1 TOMM20 DNTTIP1 RPL3 SVBP PFDN2 RPL13 CLEC2D ATRX CD96 RGS19 NPM1 TUBA1A KIF1B COMMD7 SMCHD1 IER3 LGALS1 CXorf38 EIF3D FTH1 R3HDM4 ARPC3 MAP1LC3B COX7B RAD50 RPL4 SLC25A3 SYNJ1 GIMAP7 FBXO48 RACK1 UBLCP1 RPS19 STEAP4 ARMC5 PTGER4 DDX24 RASSF2 CEP76 CCP110 ARL6IP5 TMA7 WASF2 CCDC90B CYTIP MKNK1 RPL15 BTG2 FBXO25 ZNF438 RILPL2 C1QB EIF1AD COXFA4 EIF2B1 RPS12 TASOR FAS SMC2 ACTB STX8 COX6A1 GSTP1 RPL23 RTN3 AQP9 ZNF283 BAZ2B RAB2A UQCRH FCF1 CAST HLA-DPB1 NCOR2 NDUFB11 RSL24D1 SPATA2 LPIN1 NRAS TNFRSF1B ARHGAP30 RPS23 AP4S1 BLTP1 DEDD DDX6 RNF166 IFNAR1 SYTL2 FXR1 CD24 GSTK1 TLR2 FCHO2 NIPSNAP3A RPL36 SDF2L1 VTI1A PSMD12 MIER1 POLG2 INVS BTK GLRX3 M6PR TUT7 SP3 USF3 SELENOH S100A8 TSC22D2 ZNF106 TRIP11 SLIRP PARVG PSMB3 AHNAK SNRPG SUOX H4C3 GUF1 YPEL5 RPS18 MRPL14 RPS3 TXN FPR2 RPL35A APOBR HSPD1 COMT PRKRIP1 SYP NUDT14 H6PD RPL35 EIF4A2 CD82 RNPEPL1 RPL41 FOSB AHCTF1 CTSA EEF1D HBA1 GLUL ATXN1L GID8 DBNL VAMP8 HSF2 LILRA2 B3GNT2 TMEM123 FAM32A LARP4B FAU CPPED1 SLK KIAA0040 RPL6 SPPL3 KLRB1 SHOC2 UQCRC1 TMX3 HYOU1 ICOS SPTY2D1 CCDC91 HLA-DRA CD300A CCL5 TCEAL8 MRPS5 CXCR2 LARS1 CARD8 CD247 EDF1 PEA15 NUDT5 STAM MCRIP1 ORAI2 ACIN1 C11orf58 RPS15A RPL8 RNF115 ARG1 VPS4B TXNDC12 RASSF1 NCF2 STX11 RPL18 RPS16 RPS29 LPCAT2 BCLAF3 RALY TAF7 TRAPPC11 NUDT16 APOC1 HIVEP3 WAC COX17 ABCE1 IL1R2 SMC1A PCBP1 RBMXL1 ATP5MF
Column: mmc6.xlsx-ControlvsCOPD_clusters-Gene
Caption: Table S5. Differentially expressed gene analysis for single-cell RNA sequencing (seqWell)-identified neutrophil states in the bronchoalveolar lavage fluid of control and COPD patients

Genes (62): DYNLL1 AHNAK MRPL57 SMC2 ID2 SH3BP5 SMC1A RHOG NDUFA1 UBE2D3 CD9 TMSB10 COX6A1 GRN ADGRG3 COTL1 COX5B PSME2 SP3 TMPO ANXA7 TRA2A PNRC1 UFM1 SELL EIF4G3 BECN1 TMEM208 BAZ2A CYBA PSMA4 ARPC5L LAMP1 JPT1 PTMA DBI SMCHD1 ATXN7 SKIC3 S100A8 NDUFA12 FTH1 IKBKB KLRB1 PIK3C2A ANAPC11 XRN1 S100A10 SRI RPL11 CYTIP SSH2 TYROBP EDF1 NDUFB2 ATP6V1E1 IFI16 CD52 SNRPF SOAT1 EXOSC1 SHOC2
Column: mmc7.xlsx-Overlap_DE_genes_bm_blood_BALF-Blood_Bone_marrow
Caption: (Figures S7A–S7C) and 7,064 neutrophils that were grouped in five clusters (Figure S7D and **Table S6**)  Table S6. Differentially expressed gene analysis for single-cell RNA sequencing (10× Genomics)-identified neutrophil states in air- and cigarette smoke-exposed mice and overlap with human neutrophils

Genes (42): PHF23 ATP6V1G1 S100A9 MKI67 PTP4A2 MCEMP1 MKNK2 SMAP2 NIN EMB FCER1G PTPN6 LAMTOR1 HSP90B1 PSAP SAT1 CYB5R4 JTB RHOA PLP2 RCSD1 EGLN1 PLEK CEBPB ACSL1 LMNB1 MS4A6A ARRB2 DHX36 PPP2R5A ANXA5 ZFR CCNDBP1 ASF1B NFE2L2 BIRC2 EIF4EBP2 ANXA2 IFITM1 DEK GNAI3 VIM
Column: mmc7.xlsx-Overlap_DE_genes_bm_blood_BALF-BALF_Bone_marrow

Genes (9): APMAP CD63 GABARAPL2 PDCD10 ENO1 SERPINB1 BNIP2 GYG1 ATP6AP2
Column: mmc7.xlsx-Overlap_DE_genes_bm_blood_BALF-BALF_Blood_Bone_marrow

Genes (932): NUCB2 RNF13 IQGAP1 MTMR14 VRK1 CAPZB RGS2 CANX PPP3CA AIF1 HCK G6PD SYK B4GALT5 APOBEC3A CD58 S100A12 ATP5MJ ACTB RFLNB N4BP2L2 FXR1 ADAM8 FCGR2A SUCO U2SURP RBX1 ARRDC3 RPL37 SERF2 TRIM22 LIMD2 ARLN P2RY13 HSP90B1 ITGB2 LAMTOR5 ARHGAP15 RPS12 SEPTIN7 MT-ND3 GLIPR2 IL6R COX6C GOLGB1 NKG7 ANAPC11 RIOK3 VBP1 PGLYRP1 CFP NMI PSMA4 SNRPD1 SELENOF EMB HSPA9 ARG1 TMPO H1-3 IGSF6 ZNF217 CCND3 APP G0S2 OAZ2 UQCRB CLEC2B PPP2R5A CAMP CBX3 TNFRSF1A ICAM3 SELL IRS2 HLA-C MSN TRABD RPS13 HINT1 ID2 NUCKS1 NIBAN1 PYCARD APAF1 RAB31 PRMT2 SEC62 NEDD9 ABI1 RALGPS2 RNASE3 IFI6 VAMP3 NUP50 TRIM25 HSDL2 ENO1 JMJD1C MAP1LC3B CAT MSR1 CNN2 ARFGEF1 CD164 ZNF791 COX8A THYN1 AZU1 ANP32A KMT2C BASP1 NDUFB6 ARL8B UBN1 MMADHC PLSCR1 CGGBP1 RPL29 ADAR FAM107B MT-CO1 CEBPD RTN3 RPS5 EIF4E3 SPART ELOB AP4S1 TLR4 WAS RTF1 DOCK8 CSTA PFN1 HERC5 LDHA ORC3 ARPC3 NUP214 FRG1 PPP1CA SNX3 HNRNPA0 PIK3CG RPS29 CNOT1 ARPC2 TBC1D15 CNIH4 SPMIP4 ACTG1 VPS26A RPL3 PLBD1 SLIRP IFIT3 RAP1B CXCL8 SHKBP1 SRPK1 RIT1 DNAJB1 GPSM3 TKT RPL13A TAX1BP1 ALPK1 PRPSAP1 COX7A2L PTTG1IP LRRK2 ALDH2 EIF3H RNF10 ZNF770 RPL19 PPP1R18 NPC2 RPL35 S100A11 PSMB9 SYF2 PARP9 DAPP1 RAB18 BEX1 CAST H2AC6 RPLP0 NPM1 RNASEH2C TOPBP1 FCGR3B RPS19 ARPC5 ELANE RPL27 PTAFR FCN1 HERPUD1 REXO2 MPC2 IFNGR1 NBN SRP72 RSL24D1 SELPLG COX7B TES MT-ATP6 FCER1G CLEC4D GPBP1L1 TNFAIP8 MTIF3 SH3KBP1 UGCG RBM3 ADD3 IFIT2 RPS27A CEACAM6 SLU7 AP3S1 GRK6 EPS15 AKAP13 ATP5IF1 ACSL1 BACH1 NADK DEK RPS9 IGF2R IRF1 PSME1 RPL32 YWHAB NFE2L2 RPL11 PDHA1 NCF1 CLC ANKIB1 KIF1B IRF2BP2 FAM111A XRCC5 CYSTM1 CD24 HLA-DRA RAB7A NCOA4 EIF2AK2 RBM23 ARRB2 HNRNPA2B1 ORM1 TOP2A VAMP8 PYGL TMEM154 EPC1 CHIT1 H3-3B TM9SF2 IFI16 SAMSN1 VCAN PRDM2 TCN1 H1-0 RPL27A TUT7 SPTBN1 ARHGDIB TIPRL NDUFB2 S100A8 SCLT1 ARHGAP30 MX1 DYNLT1 ZC3HAV1 ATP5F1E PRP4K TNFSF10 TBCA RPL36 CDKN2D ABCA13 ME2 PLAUR ANP32E MMP8 HSD17B11 PELI1 PJA2 CFL1 TMCO1 UBR2 GSN BRI3 RBL2 LAMTOR4 RETN PLP2 CEACAM1 DZIP3 IFRD1 LY96 GNA12 EID1 SAMD9 CDCA7L ANXA3 PTMA YWHAZ PSME2 CYBA USP3 BTF3 PFDN1 ANXA4 ANP32B WDR83OS H1-4 PAK1 LILRB2 CALCOCO2 CARD16 THRAP3 MXD1 CXCR2 CERT1 MT-ND4 STOM SNX10 PLEK HDGF LITAF UBE2L3 DOCK5 PPP1R12A TPM3 PROK2 BTG1 COPZ1 MARCKS MME OLFM4 ETF1 SLPI DEFA3 CMTM2 EAF2 EIF4G2 GIMAP4 LAMP2 RPS6 RPS4X COX7A2 LTF CUL5 SET CSF3R CREBBP USP1 EAPP RGCC NDUFB8 OASL ATP5F1A ANAPC16 NFKBIZ RPS24 TMEM258 RPL28 IL10RB NHERF1 ERH HP MSRB1 TNFRSF10C CYP4F3 FYB1 SHISA5 PDZD8 RPL5 HNRNPC IRAK3 SVIP ELOVL5 NABP1 PYURF SLC25A5 SMIM26 MYL6 CYBC1 CAP1 PRDX5 LCP1 YPEL5 SERPINA1 RAB32 IL13RA1 CHD1 ANXA11 ISG15 RBBP6 SRP14 RPS7 ARL6IP1 UBA52 GADD45A VIM LYZ IFIH1 STMN1 LRPAP1 LRRFIP1 SF3B1 EEF1D SRP54 RPLP2 PCMT1 TXNIP GNG2 RPS20 SP100 IFIT1 COX5A C1orf162 P2RX1 MGAM TOMM7 ADSS2 UQCRH PGD SAMHD1 RPL15 SEPTIN9 IVNS1ABP NACA RPL13 SQSTM1 FBXO9 RPL18 H2AZ2 PPIA COTL1 CLEC7A RPLP1 RPS18 SMCHD1 ENY2 ATP5MK HCST CST7 RGS19 ZNF281 DNAJC13 LCN2 CLIC1 TAP1 PSMA2 CASP5 USP15 GLIPR1 CD46 LYST FAU PILRA EDF1 CDC50A HMGN2 CDC42 CEBPE VAPA TPT1 RSAD2 ATP8B4 ATG16L2 GBP5 RASSF5 SLC25A3 PSMB8 LSM6 HIF1A TRAF4 RNASE2 PNN PREX1 UBL5 VTA1 MX2 PDE4B PARK7 GRN EIF3K SLC2A3 ACSL4 TAPBP ACTR3 SLC16A3 TPR SERPINB10 RGL4 NRBF2 RPS28 HSP90AA1 SLK TERF2IP APLP2 DUT RPS2 RPS23 COX7C CDA UBB CHCHD2 NUCLEOLIN RPS27L MYL12A RPS15 MPO EPB41 C11orf58 TOMM20 LGALS3 SSR3 HNRNPH1 ARB2A OLR1 IFI44 DEFA4 RBP7 PLAC8 S100A4 S100A9 ERBIN RPL35A NAMPT HNRNPD CSGALNACT1 PRELID1 CD63 SH3BGRL3 UQCRFS1 RPL23 FBXL5 DHRS7 PPP1R15A RPL18A LBR PTTG1 PSAP SEC14L1 WAC RPL26 SMAP2 ATRAID DOCK2 H2AC20 ASAP1 SLA RPL22 KIAA0040 COX5B ATG3 TAGLN2 BAZ1A CALM1 RPS14 SKAP2 CORO1A ZNF106 IKBIP CD47 PADI4 CRISP3 TIMM8B ARHGAP25 PPP1R2 OAZ1 STAT1 SKP1 C5AR1 PTPN6 SERPINB1 PFDN4 CYB5R4 CDC42SE1 NCF4 NOP10 ARHGEF40 EEF1B2 SSR4 TMX4 ALOX5AP HNRNPM PPIB CD302 XPO6 ZC3H13 CHMP5 RASA1 ERP29 RPS15A CD59 CLINT1 SRSF3 DSC2 RNF213 TMSB4X SRSF7 OTULINL CD55 EEF1A1 PCMTD1 ATP5MG CEACAM8 XAF1 ZCCHC2 RNF24 RCSD1 RPL34 STEAP4 YWHAH SRP9 FGL2 TSPO ACTR2 NDUFS5 IL1RN MACROH2A1 RNASET2 POLR2L LSP1 RPL6 CCNI IDI1 OST4 CCDC125 COXFA4 MIS18BP1 RAB11FIP1 PABPC1 RNF130 CCR1 RPL41 UGP2 PIP4P2 ENPP4 FFAR2 VMP1 PRPF40A CKLF LTA4H RPS11 MTDH STK17B TLN1 DEGS1 TMEM123 RBMX LAMTOR2 NSUN5 PDIA6 KLF6 CLEC4E RPS17 RASSF2 BNIP3L TMSB10 HADHA RPL30 LPCAT2 GBP2 NDUFB10 XRN1 S100P UBE2D1 HMGB2 IFITM3 DDX24 BRD2 PXN TENT5A PGK1 RPS3 DUSP6 SYNE2 RPL38 FOLR3 QPCT ARHGAP9 LMNB1 PTPRC MNDA MEF2A MT-ND5 TNFSF13B RAB8B SLC40A1 USP10 CTSG GPBP1 BCL2A1 NUSAP1 MTF2 RPL8 RPS8 SLC25A37 SNRPD2 GCA CSGALNACT2 SP110 HSPA8 OSBPL8 EPSTI1 RPL4 MYH9 LYN COMMD6 CITED2 GAPT MAP3K2 PTPN22 ZYX UQCR10 ELF1 CDC42EP3 SPN LEPROT NIN LAP3 CARD8 SOD2 FTH1 JAML APBB1IP CYBB FTL ATP5F1C GAPDH TALDO1 MT-CO2 ZNF451 HMGN1 OSTF1 SH3BGRL METTL9 EIF5 UQCRQ RPL14 TCP1 SPCS1 UBL3 NT5C3A ZNF706 RAB27A TRAM1 ANXA1 HSPD1 MT-CO3 RPL39 IFIT5 EEF2 HP1BP3 TUBA4A VCL SPCS3 FAS NDUFA1 SELENOH REEP5 RNF149 S100A6 RPL12 H4C3 FKBP5 RIPOR2 GLUL MMP9 ASAH1 SEC63 RPL36AL ZMAT2 RPL31 PSMA7 RPL10A ADISSP DNAJC8 ADM NUB1 RPS3A TSPAN2 TXN AGTRAP THEMIS2 HEBP2 RPS21 IL1R2 EZR HLA-E IFITM1 NRDC ISG20 IFITM2 FERMT3 CPNE3 RPS27 PFDN5 ATP5PB CIRSR ALDOA VSTM1 STK17A HSP90AB1 APMAP TNFAIP2 YWHAE NOL7 MAGOH IRF2 ZBED11 TOR1AIP1 MRPL57 EIF1B CASP1 MEGF9 RIGI GSTO1 CYTIP BPI TUBA1B EVI2B TYMP ATP5MC2 COX4I1 GBP1 SPTLC2 RPS25 SAMD9L AP1S2 RPS16 HLA-B IL17RA GMFG RPL10 MYL12B H1-5 BLOC1S1 APOL6 SAT1 COPB1 RAD21 CLTA GNG5 C9orf78 DCP2 RACK1 RALB DDX60L MARCHF7 B2M RAB10 SYNE1 PARP14 PTPRE GLT1D1 NFKBIA GBP4 RPL24 CNTRL AGTPBP1 TPI1 BZW1 MDM2 ALDH6A1 CHURC1 ARGLU1 CTSS YBX1 ALOX5 MSL1 NDUFA13 CKAP4 RPL37A LARP4B STMP1 SEC61B TMX1 CD48 VNN2 BST1 FOS COPB2 ROMO1 GGTA1 COL17A1 DAZAP2 CASP4 DUSP1 CLEC12A CTSD RILPL2 TAOK3 TAGAP GSTP1 MGAT4A HCLS1 RBM17 SLTM TOPORS TPM4 SLC11A1 PKM SEMA4D DEFA5 DRAP1 TMED9 MT-ND4L DDX6 GLRX WASF2 MOSPD2 MT-ND1 MS4A3 LTB4R
Column: mmc4.xlsx-Cluster_markers-Gene
Caption: genes, RHO GTPase signaling, and ephrin signaling, which can promote inflammation (Figure 2H and **Table S3**)  Table S3. Differentially expressed gene analysis for single-cell RNA sequencing (seqWell)-identified neutrophil states in the blood of control and COPD patients

Paper: PMC10320832 (part 1 of 2)
